Source: Rummagene, which extracts columns of genes from supplementary tables. Genes are given as human symbols even where the study used another organism, and not in the table's order.

Genes (6): OSBP2 CYP2C8 CYP1A1 CYP2C9 CYP2C19 CDKN2A
Column: v1.xml-Table_1-Unnamed_0

Genes (7): UGT1A8 UGT1A7 OSBP2 UGT2B4 UGT1A9 CDKN2A UGT1A1
Column: v1.xml-Table_2-Enzyme

Paper: PMC8865092
